Paper: PMC11886504
Gene lists read by software from the paper's tables and supplementary files (Rummagene). Names were converted to human gene symbols, whatever the organism studied; row order is not kept.

Column: AJH-100-724-s001.docx-2-Fluorochrome-conjugated_markers_4
Genes (7): APC CD180 CD200 CD22 CD81 FCER2 ROR1
